Paper: PMC11101681 (part 14 of 25)
Source: Rummagene, which extracts columns of genes from supplementary tables. Genes are given as human symbols even where the study used another organism, and not in the table's order.

Column: mmc9.xlsx-SAINT_NT_Analysis_CTF4_vs_GFP-Prey
Genes (1925): DDX43 ADNP PTPRF QTRT2 SEC61A1 CTTN SLC25A6 VDAC1 SPTAN1 EFTUD2 ACSL1 ACTR1A XPNPEP1 RPN2 CSNK1A1 UIMC1 LUC7L3 L3MBTL3 PPP2CA BAIAP2L1 PCID2 CYCS LIN54 RPS6 CDYL IPO5 PTPN11 ZNF451 GTPBP4 NOP58 PREP SDHA SF1 TMED7 ATP5F1C CWC22 IPO4 NCBP1 PEX5 MTHFD1L BTF3L4 NAA25 RAB10 SLC38A2 ELAVL1 EIF2B1 ALDH7A1 RBM14 MRPS27 NCAPG PHAX SPNS1 SRPRB SCAF11 TMEM63A EIF4E2 HAUS6 PTDSS1 MTHFD1 RPS4X SMC2 DDX20 WIPI2 CUL4A SLC25A13 MRPS7 GATAD2B S100A8 PIP4K2A MORF4L2 EXOC3 MAPK1 PAICS PFAS MAP4 EMD TM9SF3 PRDX1 HNRNPA0 PGM3 NRM FARSA ILF3 PIGS PSMC5 TOX4 CALM3 MTUS1 CDS2 ALDOA RBMX WRN EMC4 DKC1 ABCB10 MASTL RPS14 WDR24 VAPB ALDH3A2 ACBD5 SAP30BP SLC25A1 PRKAG1 CCDC88A USP7 PPAT WDR1 TMX2 SIN3A TOMM22 HMGB2 NOC2L CEBPZ NUP50 RNPEP LSS MAPKAPK5 ATP5PB NXF1 MFF COXFA4 NELFA APOO RBM25 VCP PCMT1 RAB11FIP1 GMPS LAS1L RPL29 GMPR2 ALDH5A1 SCYL1 RPL37A NDC1 OSBPL8 PSMB1 COX6C PAIP1 DAD1 TBP WDR33 ANKRD26 ZBTB21 RPF2 CNOT3 NR3C1 CHAF1B WDR82 STIM2 NUF2 STAT1 PCCA SFN SRP54 CCNK ZC3H14 UCKL1 SLC38A10 PRPF19 MED27 EIF3D XPO5 INTS7 PSMD2 FRG1 SMARCA5 APBB1 ADSS2 PGAM5 LRIF1 DLD ZNF638 POLA2 CEP97 ZNF106 SUCLA2 AKAP1 PCNP ZSWIM8 MYCBP2 PPP5C ZNF250 PPIB SEC22B PSMD4 ACTR2 YARS2 RYR3 ABCF2 TP53 WDR75 RBM26 ACOT9 MGA RPL10A LRSAM1 MACF1 UROD HDAC4 TMT1A FXR1 HSPA5 ACTN4 SCYL2 EIF3K RPL35 SLC27A2 SUMO2 UBA2 SUGP2 HSPA1A GOT1 AP2S1 PRPF6 TTN DIMT1 PRDX6 ALDH18A1 NANS NONO CCDC22 FKBP8 NCAPH CWF19L1 RFC3 EYA3 CDK5 TAF9 RANBP2 TNXB PKN3 SURF4 BCCIP CHID1 TIMM23 MAGT1 BLMH ABL2 CHD1 ME1 DYNC1LI1 OSBPL2 SACS OSBP WASHC5 MPG RAB3GAP2 SPCS3 AIFM1 RAB13 NFRKB SRPRA KARS1 CPSF1 NOL6 CFDP1 NFKBIB POGZ LMAN1 ZFC3H1 PDIA4 DARS2 NSMCE3 TKT SCCPDH PUS1 B2M EIF3A ALG5 WDR46 RPL14 TNPO1 RPL23A ZMYM2 JUP BRCA1 CKAP4 RPSA WDR18 RBM42 BCOR SEH1L PSMA6 PTPMT1 MGST1 AFG2A TLK2 EIF2S3 DYNC2H1 MYBBP1A TARS1 SYNE2 ZNF644 ATP5F1B RPS6KC1 G3BP1 MAD2L1 RPS6KA3 FAM162A CNOT9 RPL27A FDPS CBX3 CACTIN PTBP1 INTS12 NCAPG2 FOXK1 MPC2 PSPC1 URB1 CDIPT SNF8 MMUT MDN1 PA2G4 CCT7 CCT4 AHSA1 PPP2R1A EMC1 YARS1 ACLY MSH6 QSER1 SLC4A1AP GANAB RHOG ALG6 HEATR1 RANGAP1 MDC1 AGT RAVER1 COASY TROAP ZEB2 CHTOP NACA DHX57 TBC1D15 DOT1L LTA4H TEX2 CAPN1 XPO7 SLFN11 CWC15 ICE1 FASN BCS1L TPP2 PRXL2A TAF6 RPS27L NIPSNAP2 AIMP2 GTF2I CYFIP1 TMEM201 NCOR1 FANCI NAA15 RAB34 LZTFL1 ACIN1 IGF2BP1 SFXN4 HSP90AA1 MFAP1 RPS9 TFRC MCM5 POGLUT2 EEF2 PPP1CA RACK1 MYO1B PDLIM1 TAGLN2 CCDC137 HSPA9 DDX39B FAM50A ANP32B SF3B6 COIL UTP25 SBNO1 LRPPRC HSP90B1 PYGB TSN ACADVL MAPK13 VPS26A COPG2 KYAT3 HNRNPM SET ZZEF1 PDCD10 UBN2 BCLAF1 EIF2B5 NUP85 ERCC4 KPNB1 ZNF536 SEC61B ORC5 NUP93 DCTN4 PAK4 ING3 RPL13A GSTM3 RAB21 BTAF1 ZNF91 ATG13 WDFY1 PKP2 DSG1 MCM3 DYNC1H1 MT-CO2 RBP4 PSMB2 CAMSAP2 MCM4 THRAP3 SERPINH1 RIF1 IPO8 ATP1B1 RPS8 AURKA GET4 GCLC FRY SUGT1 DDX3X NOLC1 SYNCRIP CBX1 SSRP1 LIMA1 RRP12 DPM1 MLEC EIF5B GCLM NNT RPP30 GPHRB SRBD1 PPP2R5C MRPL22 XPO1 CERS2 PSMD11 DDX52 PRKCA TRMT10C RRS1 PHGDH BZW1 RNF31 PPAN STRN PAF1 SACM1L CRNKL1 RPLP1 SUMO1 RCC1 RPL38 RPL4 IBTK GDPD1 EIF3G TMTC3 CAB39 CRYBG3 PAK1IP1 PYGL PPCS CHORDC1 EIF3M MORC3 EPRS1 PRPSAP1 CHAF1A ACO2 COPS3 PRMT1 POLR2B MPDU1 DCUN1D5 NOM1 TRAPPC3 PDIA6 NUP98 SLC25A21 CFAP91 HMGB3 WDR3 EEF1E1 AP3M1 RAD50 MYH10 ARL1 NVL MRTO4 RCL1 RBM28 LAMTOR1 ACOT2 DDX41 MYO1D UTP14A VTA1 KPNA2 EEF1G NAA35 EEFSEC PDCD4 ATP1A1 DIDO1 PGM1 CYRIB UBR4 KRI1 ATP5F1A TRMT1L FAM120A CDC37 HDAC2 IQGAP1 NOL10 PUM2 LRRC40 THOC5 EIF4G2 CTPS1 SEC63 ITIH4 PSMD7 DHX38 ARHGDIA PRPF8 NPEPPS RPL3 SCIN PHB2 PSMD3 NDUFS7 AP2A1 GNL3 PRPF4 CSK DAP3 RPN1 PDE8A RPS19 RCC2 NCOA3 BCAP31 RACGAP1 AKAP9 YTHDC2 GPRIN1 GMDS CCAR2 VDAC3 ERCC5 NUP153 PSMG2 DPH1 CYB5B NAE1 GOLT1B ATP2A2 SLU7 CUL3 ALG10 TWF2 KPNA1 RBM22 LRG1 PBRM1 OTUB1 RPS25 SF3A3 TTC28 RRAGC RPL22 MYO1C TRIM25 LDHA SEC23B TMEM33 CAND1 MAPK15 CTH DDX39A RNF169 TBCD SCAF1 TEX10 RPL36 TK1 PITPNA PIGT LAMP1 LIG1 PRP4K OXSR1 NAMPT XRCC6 ILF2 PPM1G NOL11 MOV10 CNOT1 KIF2C SALL2 ZDBF2 DHRS7B ANAPC5 AMPD2 DDX42 HM13 RPS6KB1 RABL6 ECPAS STAG2 FDFT1 YWHAZ CLPTM1 DRG2 FBXO7 FLII EIF3J GLUD1 HNRNPL ASCC3 LARS1 MRPS24 HNRNPUL1 SUPV3L1 SLC25A5 PRPF3 ANO5 GNL1 TRPS1 ME2 HNRNPA3 FTSJ3 GOLGA3 GHITM PSMD6 EVPL KRR1 NCAPD2 PSMD1 POLR1A DDX47 TOP1 UTP15 SPAG7 CDCA2 PKM ATP6V1C1 CCNT1 USP10 SSR4 TMEM209 STX7 ESYT1 RPL26 ARPC1B WDR43 CLIC4 CNP THADA OLA1 LCLAT1 PRMT7 RRM1 RDH11 SYMPK MMS19 COX4I1 ACSL3 TOP2B EIF2B2 CBR1 TARDBP CDC27 RPS13 NOP56 RPL7 GPATCH1 RPS27 FIP1L1 EIF3C PTRH2 MBOAT7 CSNK2A2 FAF2 IDE SAFB CCNB2 USP39 BLTP3A RPS5 SLTM GSTZ1 ESS2 PPP6R2 LRRC59 MARK3 ILKAP GIGYF2 CLPTM1L NOC4L MAZ SMS FNBP4 MCM10 PPP1CC STAT3 KHDRBS1 SPTLC2 ANLN TCF20 RPS2 CEP170 CPNE3 TLN1 GTF2F1 ACSS1 HNRNPU LTN1 RFC4 FABP5 UBE2M DIAPH1 PRPF31 ZC3H11A TOMM40 BAX HACL1 SF3B3 EIF3F PSME3IP1 PRPSAP2 RNF213 TCAF1 TASOR CNDP2 SNRPD1 PFKP PPP2R5D LONP1 OXA1L SLC3A2 ITCH GLO1 GNAI3 PFN1 SFPQ RPL6 ADAMTS19 ACOT7 HSPA4 LPCAT1 ATRX FLOT1 MRE11 ARID4B SDE2 H1-4 XRCC5 AHNAK RBBP6 TSLIG3A EPHX1 MCMBP PRKDC LCP1 SLC25A11 PEBP1 ATG2A MSN PRRC2B MCM3AP TDRKH GPI NUDT19 PGRMC2 HACD2 BRI3BP SNX1 GNAI2 VAPA GTSE1 MGST3 MAP2K4 PHB1 MYH14 RAB1A RAC3 EEF1A2 EIF3B CPVL FUS FERMT2 COPB1 PLAA ARF3 JAGN1 PRKAA2 PALLD HNRNPA1 TRAF7 TMED2 SRP72 DCAKD KIF11 NT5DC1 MACROH2A2 WDR36 STMN1 RAB6A DNM1L EDF1 XIRP2 GSPT1 EDC4 U2AF1 DDX55 CMBL NELFE NOL9 RBM17 H1-3 SNAP23 NIPSNAP1 IFRD2 MATR3 NOP2 EIF3E SMARCE1 AAR2 SUGP1 RBBP4 ANPEP HNRNPAB GOLGA6L4 COLGALT1 BCR PREX1 GOT2 SGO1 IGF2BP3 CANX RPL11 MAP7D1 CUL2 POLE SPTBN1 CARS1 DNAAF5 GNA11 CDC73 RAD18 EXOSC9 SDHB DNAJC10 SSB MMS22L RICTOR CCT6A TBCB TXNRD1 TMEM43 RBM5 AP1G1 CPSF7 AMBP COPA ATP5MG SAAL1 RSL1D1 JPT1 AP2B1 CDK4 MTDH UGP2 RPS24 ZNF195 SLC7A5 MIA3 MYBL2 SHMT1 RPS18 SF3B1 COPZ1 PGM2 PPIL4 PGD CCNB1 ESF1 REEP4 CBX5 HSD17B11 SERPINA1 DHX36 TSHZ3 MRPL19 FAM3C DDX1 PC MTCH2 CMTR1 SETD2 CTBP2 PRCC YIPF6 SNRPA1 CDK5RAP1 CFAP20 VAT1 PTBP2 THEM6 SFXN1 H1-2 SRP14 INCENP ARPC4 A2M SRP68 POLR1B DSP UBA1 RPL13 RAB2A SMARCAD1 CMSS1 NHSL3 SRRM1 IFT172 ZFP82 PSMB5 CASP3 ATE1 CKMT1A ETAA1 COA3 PUF60 ERLIN1 RPS11 PREB NUP214 EMC3 LANCL1 NSFL1C HPRT1 NCOR2 EXOSC3 RO60 PITPNB BYSL COPG1 ARPC3 ABCD3 TRABD PLK1 PES1 EIF4H ERH PRIM1 SF3A1 CAPN2 ELP3 ZW10 PSMA1 NANP TM9SF4 VPS35 YWHAE VIM AFG3L2 NUCKS1 RPL7A NSDHL DHX30 EIF3L UNG CDK9 KIF23 CDKN2AIP PRMT5 MACROH2A1 CCT5 NFXL1 CWC27 CCDC47 TFIP11 CDC5L AP3B1 NOMO2 SAR1A PPIL1 ZFHX3 TIMM44 EXOC2 VDAC2 TUFM NDUFA9 PSMA4 RPS16 PHF2 RBM27 GPATCH4 DERL1 SLC35B2 FIGNL1 PRKAA1 MED1 PDCD11 YTHDF3 YTHDF2 SPTLC1 AAAS CORO1B LYAR NPM1 RTCB CBLL1 KIFBP TP53BP2 PCYOX1 KPRP PTP4A1 TMED10 SORD SKIC3 SLX4 DST GSTO1 FLNB BRPF3 NEMF DDB1 TCERG1 YWHAQ GK MAP2K1 GOLGA4 DLG1 APEX1 PSMC2 THUMPD1 MEPCE ARFGAP2 CDK13 NME3 RDH14 VARS1 AGO2 RPL27 HLCS CLTC HNRNPLL GCN1 TST MRPS35 PTPN23 UGT8 PIK3C3 NOC3L TSR1 RPL17 DHCR7 EPB41L5 ATP5PO CDK1 PRPF40A COPB2 PRPF38A PHIP OCIAD1 ADK RARS2 NUP155 HACD3 PPP4C DDX5 PTCD3 DHCR24 UBR5 H4C1 CYB5R3 MYLK POLD1 SF3B2 NUDT21 ACAD9 FLNA RALY KMT2C HDLBP TARS2 PAPOLA CCT3 KNOP1 TUBGCP2 CARM1 CHMP4B UTP6 BMS1 IRS4 RPL21 REV3L TMEM205 CLINT1 FARSB ADPGK SNX5 NSUN2 ZC3H18 SCAMP3 NUP210 WDR11 GNPDA1 FBLL1 BRD9 EZR ELAC2 GRSF1 BABAM2 AP3D1 RFC1 EBNA1BP2 COPS5 PPIA MINPP1 CHAMP1 DDX51 RPL34 KPNA6 NR2C1 ZNF629 PICALM LRRC41 SNRPE MAPRE2 RPL18 RBM39 ZNF207 RECQL SMCHD1 VPS52 ATP6V1H RRP1B TPI1 ANXA7 SLC2A1 PLOD1 ZMIZ2 BRIX1 SLC7A1 VAMP7 PRRC2C TTLL12 HADHA DNTTIP2 CTNNA2 GSK3A EIF2S2 INTS1 CSE1L FLYWCH2 MYH9 ERGIC1 RPL28 FBL MTX1 PLEKHG5 EBP CYP51A1 MKI67 HAT1 CD63 MTX2 ABCF1 UTRN PTGDS PSAT1 PDCD6 CADPS2 SNRPB2 DHX40 PRC1 UTP18 TFAM PCBP2 NUP107 IARS1 CTR9 POLR3D DYSF HIGD1A NUDC COMT PITRM1 AUP1 IMMT WDHD1 ZNF711 GBF1 NFATC1 DARS1 FXR2 ARHGEF2 SNRNP200 HUWE1 EMG1 PPP1R10 CAPNS1 KDM4B SMC4 WARS2 SPEN STT3B API5 RARS1 PLCG1 NBN PPFIA1 PPME1 IPO9 RPS20 RUVBL2 ANXA5 RRM2 DDX27 HMGB1 FKBP4 TNIK SRPK1 NAT10 SUPT16H SGPL1 PPIL2 ENO1 CAP1 MAP3K20 DHX37 RPS29 ATIC H2AZ2 ARF5 CHERP DNMT1 SRRT RDX GSK3B CRKL PUM3 HSPH1 SELENOI YIF1B TAF9B PSMD8 ISOC1 NLE1 ANP32A LRWD1 ZMPSTE24 CCT2 YES1 SERPINA3 NAT14 GOSR2 HNRNPF SCAF4 CISD1 COPS2 HSPA4L STXBP3 CCT8 SNRPB DPP3 CTNNA1 CDK2 GPKOW KDM3B RPRD2 ALYREF GYS1 XRN2 SMU1 KIF5B SMARCD2 MAP2K3 SMAP1 KIF21A AHCY MAPK3 RUVBL1 DDX21 ETFB TMEM97 GOLGB1 PHF8 DNAJC7 HELLS HLA-A TMEM14C POLD3 GPD1L CDR2 PSMA7 KPNA3 APC OBI1 RAN EPB41 ASNS MCCC1 NT5DC2 PKN2 PPP1R9A RAP1B NIP7 CLIC1 NDUFS2 RPL24 G6PD TP53BP1 RPAP3 DNAH3 RPL23 ARAF HARS1 DDOST AGL CUL1 SCO1 PHF3 EXOSC10 NUCLEOLIN UGGT1 DOCK7 PRPS1 RANBP3 MLH1 SPDL1 THOC1 STIP1 SLC16A1 VPS29 BOD1L1 TYMS RBM12 SENP6 NKRF DOLPP1 HDGFL2 FKBP15 SEC24A MAPRE1 HP1BP3 ISYNA1 XPOT BAZ1B AP2A2 PPP1CB CKAP5 ECI2 TPD52L2 SNW1 SLC25A3 ZNF384 MYO6 EXOSC7 DMXL1 ZMYM3 TMX1 ATAD1 ARFGAP3 WBP11 H2BC9 OAT GLS ATP1B3 IWS1 EIF2A MRPS9 TIMM50 GCFC2 ZNF318 PSIP1 BRAF TRIP13 MIER1 THOC2 YBX1 GRHPR NMD3 DCXR COQ8A AHCTF1 CCAR1 MRPL37 UBE3C TECR ESD PRAF2 FKBP5 SAFB2 AP1M1 GNL2 ERLIN2 BLVRA PTPN1 RRP1 UNC45A SLC25A4 WARS1 PFKL CYC1 KDELR2 ARPC2 ARHGAP1 RHEB NME1-NME2 NT5C2 RPA1 KHSRP U2SURP USP36 DEK RHOA SMARCD1 PNP LIG3 PDS5B SCO2 RPL7L1 MAST4 EML4 LMAN2 RBM34 SERPINA5 PIAS2 XAB2 SQOR CUL4B PRDX2 SHMT2 ARID1B TPX2 MAP7D3 RAB7A DRG1 PWP2 NCLN BCAS3 STIM1 ATP6V0A1 MTREX IK TOMM7 IFIT5 DHRS7 POLR1E RPS15A RAB5C CCZ1 HSPG2 EWSR1 H1-10 TAF4 ZNF281 DDX24 DHX16 BPTF LDHB TWF1 RFC5 NARS1 MDH1 MARK2 ATP2B1 ZFYVE26 MCU SEC23A AASS TMEM214 RAB35 HSPA8 SDAD1 SUB1 GATAD2A WDR70 PPP4R3A MDH2 ADD1 RAC1 CLUH LETM1 VPS13A ELOB CSTF3 DERA VKORC1L1 MPDZ ITPR3 TAMM41 DNAJC11 DDX56 WAPL METTL3 WDR4 CHD4 TRAPPC5 ACACA ASS1 DDX54 RPP40 TCP1 GDI2 PRRC2A ATP5MK ANKFY1 KIFC1 USP34 SMAD2 ACTR3 MTCH1 RBM15 PRPF38B TMED9 FMR1 EIF4A2 RAI1 LEMD2 ADD3 SSR1 DDX31 TRAP1 PSME3 FASTKD4 ATP5MF PLD3 FEN1 DENND4C SNRPC ZRANB2 NOP14 CDC42 AP3S1 RTN4 CNN2 WRNIP1 CASZ1 ANXA2 HADHB MCM2 PI4KA RREB1 HSPD1 BAZ1A ADSL MTOR ELP1 MTPAP DHX15 EMC7 PRDX3 GTF3C1 CROCC ARL6IP5 SERBP1 METTL1 SART3 FHL1 CASP8 ARF6 ORC2 MSH3 RAB18 DIS3 NDC80 ATAD3A YWHAB SUPT5H RPL30 MAML1 PRIM2 TAF1 SLMAP HSD17B12 DDX6 CNN3 GTPBP1 ZBTB33 CASK SHTN1 CKB KAT6A MCM7 FKBP11 PCBP1 MACROD1 USP47 PLEC EIF2AK2 PSME2 PSMG1 ELOA UQCRC2 CYB5R1 SNRPD3 DDRGK1 HACL2 TJP1 NSF NSD1 NMT1 CAMLG EIF4E SEC23IP DIAPH3 EIF4EBP1 AQR ORC3 GSR OSGEP STT3A PSME1 HIGD2A NIFK BZW2 POLR3C AHCYL1 ARID3B DHX9 DNAJB1 CISD2 TRIM28 ABCE1 TIPRL BLM SAMHD1 MTA2 TRAPPC1 UTP20 RPL19 BROX CSNK1E IQGAP2 TRIM33 RPL8 STX12 YKT6 RTN3 CAPZA2 RPS3 IKBIP BUD23 RAB5B SNRPD2 GTF2F2 ASPH EIF5A ERO1A CLASP2 TRIM36 TCOF1 PAFAH1B1 KNL1 MOB1B HSPBP1 MRPS2 MTA1 TM9SF2 RER1 SENP3 KMT2A SAMM50 TUBGCP3 PARP1 KDSR SNX27 RPL9 OCRL RPS6KA1 UQCRQ RPL15 PLOD2 NDUFS3 TBC1D10B PELP1 RNF2 GART DNAJC19 TXNL1 PAXBP1 BRIP1 YEATS2 U2AF2 DPY19L1 VPS45 RBM10 PUS7 ZFP1 ZNF512 EIF4A1 SMC3 SATB2 DVL1 SETX GBE1 RBM33 HSP90AB1 ZFR SPCS2 MORC2 NAA50 KIF20B RRBP1 ZNF687 GSTK1 ARL8A POLR2A MCM6 GFPT1 POLA1 ZNF512B RFX5 LARP1 ELMOD2 SND1 BSG AHNAK2 SFXN3 TRMT1 PTPA MICU2 RPL5 SART1 COPS7A CD81 MSH2 ETF1 TBL3 REEP5 TOE1 ATXN10 NCKAP1 EXOC7 DCP1A AGPS LBR SPART RNF113A EXOC4 DPYSL5 CKAP2 AGTPBP1 NFIB SCUBE3 RPS26 RPLP0 TSFM HNRNPK EHD4 USP14 GEMIN5 VPS25 ENSA EIF3H NEDD1 MMGT1 PLRG1 ADH5 VPS51 LPCAT3 RPS23 AP2M1 TMEM165 SMG1 SF3A2 PMPCA MRPS30 KIAA0586 GAPDH PGAM1 RPS3A KIF2A PDS5A EIF4A3 ARRB2 NASP PLS3 DHX35 CD2BP2 NSUN4 RFC2 DVL2 RBBP7 DNM2 HCFC1 CBS CORO1C ERMP1 GTF3C5 RTF1 HK1 SON ACTC1 MAGED2 COG2 EMSY PNO1 ABCC5 PFKM UFL1 RAB14 CARS2 RAPGEF2 POLDIP3 NEK9 PRKACA PHF21A PPP2R2A IPO7 RAB8A AARS1 YIF1A ERGIC2 DYNLL1 RPL32 GTF3C4 MAGOHB RBM4 CUL5 ARCN1 TOPBP1 ABCB7 TOP2A CHD8 DDX10 VCL DVL3 SCAMP1 EP400 ARF4 VAMP8 RTTN PDCD5 CPD UBLCP1 PSMD12 TUBB CHD1L GNA13 AZGP1 PLS1 EIF2S1 RAB5A USP9X UTP4 DDX18 HLTF S100A10 VRK1 EEF1A1 MT-ATP8 ADAR ZMYM4 SMC1A DDX17 CPNE1 CSNK2A1 COX15 NIPBL TMPO HNRNPR NDUFA10 CACYBP RPL35A MAT2A CAMK2D CDK12 CAD HNRNPC MOGS STK11IP AKR1B1 YWHAH SLC1A5 HNRNPA2B1 SEC24C PGK1 PSMD13 BBX NUP205 HDHD5 RPS17 YME1L1 PRKCD RPL12 VIRMA ALG9 GTF2A1

Column: mmc9.xlsx-SAINT_NT_Analysis_CTF4_vs_GFP-PreyGene
Genes (1926): EDF1 ALDH3A2 TLN1 NUP50 RAB35 RYR3 RPS23 CEP170 RNF31 TBC1D10B NEK9 EIF3M KIF20B BLM CLPTM1 KARS1 RDH11 STK11IP TEX10 NR3C1 ARPC1B PRPF40A RPLP1 RPL36 EXOSC9 UQCRC2 NRM UTP14A SEC23B SERPINH1 GSK3B GSPT1 NFIB EMC3 UROD PCCA TIMM23 CASP3 EIF2S1 CMBL DOT1L PRKCA NAE1 CAPNS1 CYCS ZNF318 SLC25A5 EIF3E AP2S1 RFC2 PLEC SFXN4 DDX51 SUGP1 FABP5 WRNIP1 DDX6 CTBP2 PSMA6 FDFT1 ABCB10 PRMT7 ECPAS UTP6 MYBL2 KPNB1 GPHRB RSL1D1 ELAVL1 GTF2A1 XPO1 NAA15 ARFGAP3 ARL6IP5 PSIP1 IRS4 PPP5C VPS13A DDX39B XPO5 AHCYL1 AHCTF1 RIF1 DDX5 ADAMTS19 VRK1 WDR43 RPS25 CSTF3 TRMT1 RPL29 NAA50 COQ8A NUCLEOLIN THEM6 EDC4 LUC7L3 PAF1 FTSJ3 LRWD1 CNP NPEPPS RPL24 NSF RBM25 USP36 SBNO1 WDHD1 BCCIP EXOC3 DDX42 UBN2 MIER1 TUBB SACM1L PSMB1 TFRC CORO1C WRN THRAP3 GOLGA4 CBX5 HNRNPC ESS2 RAB3GAP2 RPP30 CCNK ATP2A2 DSG1 ZNF536 NCAPG CHAF1B SRP68 CUL5 DHRS7 LTN1 NOP56 TCP1 DNAAF5 KIFBP CISD2 LRRC59 ZMIZ2 GTPBP4 MAT2A BPTF LRRC40 COX15 USP14 ATP5MG ERGIC2 PGAM1 SF3A3 RPP40 PSMD3 TRAP1 CRNKL1 RPL18 PCBP2 RACK1 BAZ1B DHX36 SLC25A13 TOP2B ADNP ACIN1 RAVER1 PEX5 ITPR3 CLPTM1L SLC38A10 CLIC1 SHTN1 SETX HACL2 DYNC2H1 FIP1L1 CCAR1 PGM1 NFKBIB FRY WDR18 ZNF512 RPAP3 AP1M1 RAI1 CUL4B RECQL PICALM CACYBP CERS2 GPATCH4 L3MBTL3 RRP1 FKBP8 S100A10 INTS7 TMEM205 GOLGB1 DHRS7B CTPS1 POLR2A NME3 MTDH COXFA4 RBM12 WDR11 ATP6V0A1 GATAD2B SPCS3 PRKAG1 SON RPL22 NUP98 RNF2 MATR3 NIP7 ZMYM4 PLD3 MLEC PUM3 SEC63 TRABD SNRPD3 CUL1 POLR2B EPB41L3 UGT8 PREB ABCE1 NAT10 RREB1 ANXA7 EWSR1 DOCK7 RBBP4 NEMF PHB2 RPS3 PSMD13 AIMP2 SYNE2 MYLK ANP32A GNA13 TNXB ACADVL RDH14 BMS1 BRD9 RPS8 PDE8A MCM3 BBX CCDC47 PPP1R10 ALG9 QTRT2 SLC38A2 KIAA0586 LARP1 CDC73 ABCB7 PNO1 PTPA PSMG1 ATP2B1 GTF3C5 SNX27 MAP4 BTF3L4 LAS1L MMUT VDAC1 PRKDC RUVBL1 CHD8 CHAMP1 PPP2R5D ATP5PO PTPN11 CDC5L VTA1 ATP1B3 RFC4 RAC1 PITRM1 GSTO1 NUP205 BSG RPS13 IK PPME1 GPKOW SLC35B2 CFDP1 PSME3 KNL1 CHORDC1 AFG2A CLINT1 AGPS PRPF4 ATP5MF CCAR2 MAPK1 UBA2 GSTK1 ELOB EIF4E2 RBBP6 CBX1 THUMPD1 RBM17 GRSF1 NSDHL ZNF644 IFIT5 EMG1 CCT7 MOB1B PRPF31 NOL6 ZBTB21 GMDS NSFL1C AP2M1 HSPA4 FMR1 DOLPP1 YARS1 CYB5B MDN1 CNDP2 MT-CO2 H1-4 PSME3IP1 RBM15 ACTR3 PC CARS2 CDK13 TRMT1L POLR1B CSNK1A1 ACLY CDC37 PRAF2 SLFN11 SART3 AIFM1 WDR70 IBTK DNM2 ADAR XIRP2 ACTC1 GNAI3 CHID1 ERH RPL21 OXSR1 PSMD1 KIF5B PPIL1 ATP6V1H DERA FBLL1 DPY19L1 PRRC2B GTSE1 NOL9 EMD MAP3K20 SLC3A2 SLTM NDUFS7 TOE1 CCDC137 LSS LAMP1 NAA25 EIF5A PKP2 DDX27 ETAA1 PFN1 TMT1A CWC15 RPS17 PREP CAPZA2 OSBPL8 CDK1 PBRM1 MTHFD1 ZFP82 MRPS27 FLOT1 ERCC4 TFAM APEX1 IPO7 TTLL12 CAMSAP2 YME1L1 ATAD1 KPNA6 MYBBP1A PTBP1 ACACA APBB1 TRIM25 MKI67 RFC1 MCM6 MINPP1 SND1 SCYL1 RTTN ZNF384 MRPL37 ALDOA FANCI MYO1C SPTLC1 PSMA7 ZMPSTE24 MEPCE GTF2F2 RPS24 EIF4G3 DDX54 STIP1 LETM1 IGF2BP3 SRRT CEBPZ OCIAD1 TMX2 UTP25 APOO DSP PRCC UTP4 BCAS3 ME2 SHMT1 MYH9 RPS9 DDB1 KYAT3 SRPK1 COMT ANPEP NAT14 GCLM PAK4 ACSS1 ARAF TAF9B NASP LARS1 BAIAP2L1 UGP2 PSMA1 ADK RBM27 CDK5RAP1 HADHB CCT3 RPS14 PGM2 BYSL RANBP2 RUVBL2 HSPA1A GDPD1 LDHB PHF3 DVL3 NOP58 ZC3H11A CKAP4 MRE11 ADSS2 PPM1G SNAP23 SPNS1 URB1 SUMO2 PFKP FXR2 SCYL2 SAMHD1 NELFA TECR AKAP1 PA2G4 MAZ RPS27 SEC22B ZNF91 ZZEF1 PTP4A1 HCFC1 TMEM43 WDR82 ADPGK DNMT1 COPS3 DKC1 VAMP8 MCM4 MLH1 MTCH2 GPI SNRPB ZMYM3 CHERP BRPF3 SCUBE3 IQGAP1 CADPS2 GOSR2 RAB2A RRM2 SLC7A1 BLMH U2AF1 ADD3 OSBPL2 PEBP1 SMCHD1 GSK3A CAMK2D H1-2 COASY DHX40 HSPA4L PRRC2A LAMTOR1 CSE1L RPS18 FASN LYAR BZW2 MRPS2 ELP1 MAPK3 COPG1 NUDT21 NAA35 PGAM5 LIMA1 PSMD4 STX7 HLTF RPL32 RPS20 NDC80 TSR1 TMED2 TXNL1 SERBP1 ZEB2 PPIA PITPNB TRMT10C PKN2 FIGNL1 ERGIC1 TBC1D15 PPP1CC TBCD COPS7A ANKRD26 AUP1 TUFM RAB10 PDIA6 IDE DNAH3 XRCC5 AHNAK MTCH1 PPIB TEX2 TSLIG3A NOP14 PPIL4 HNRNPK NCLN CEP97 DDX43 IWS1 TBP EPB41 MORF4L2 FUS MAPRE2 SCIN RTN3 MAPKAPK5 RPL38 EXOSC10 RNF113A OSBP NUP214 GK STRN LMAN1 TAF9 RPS11 TK1 EPRS1 CLIC4 SFXN1 RO60 NCOR1 MACROD1 CCT2 CLASP2 TCERG1 PFAS GNAI2 RPSA AP3S1 PIGT TOMM7 RAB1A CROCC SSRP1 NT5DC2 VAPB ZNF106 RBM14 FKBP15 TPX2 GDI2 SPDL1 POLE NXF1 BTAF1 JAGN1 VAPA PLEKHG5 CWF19L1 PPP2CA TWF2 SMAP1 PPP1CB U2SURP CYB5R3 ILF2 OSGEP USP47 MSH6 KPNA1 PDCD4 IPO5 DPP3 POLDIP3 PRRC2C WDR33 NDUFA10 SIN3A TP53BP1 PIP4K2A DAP3 HMGB3 GSTM3 CLTC SMARCD1 WARS2 USP39 SF3B2 RPL6 PUS1 HDHD5 ZNF512B CHD1 CASZ1 TAF4 SNRPA1 PWP2 SEC61A1 RPL7A CLUH RBM4 DIAPH3 DCXR GPD1L SAAL1 CYB5R1 ARL1 ZNF687 HSP90AB1 RPS15A PHB1 ADSL DNAJC7 ERMP1 UQCRQ FEN1 WDR3 NKRF RPS6KA3 EEF2 RPLP0 ARF3 PFKM ETF1 CDCA2 YWHAH RPL23A ASS1 SERPINA1 ZW10 RPL28 SELENOI CUL3 CKB HACD3 TARS1 MCCC1 MAP7D1 KDELR2 COX6C TRIM33 TMEM97 VKORC1L1 PRKAA2 RPL13 KDM3B RABL6 SUPV3L1 YWHAE NNT RPS27L PLRG1 UTRN SAMM50 SCCPDH AKAP9 NCAPD2 SPART SUPT16H HNRNPR RPS2 THOC5 VPS51 WDR75 TTC28 LRRC41 PRDX2 BLVRA KIF23 DHX57 NELFE TXNRD1 ING3 RPL37A SRPRB ETFB VPS29 CDKN2AIP LBR NCAPH SERPINA5 LTA4H PCNP EXOSC7 OCRL EIF2A TMED10 CASP8 HLCS PAIP1 POLR3C CDIPT HSPA5 RER1 XPOT VCP NMT1 USP10 MAPK13 DLD CCT6A CKAP5 TAGLN2 MAP2K1 GOLT1B JPT1 GTF3C4 RRBP1 ZNF281 AMPD2 RPL11 ALDH5A1 CTNNA2 EP400 RPL8 AP3M1 CD81 RPL7 CCT8 DCTN4 EIF3L PSMG2 ACBD5 STIM2 ARHGDIA WDR24 ZNF195 BRIX1 NUP155 JUP SMARCAD1 CALM3 NHSL3 PELP1 ILKAP NDC1 CYC1 PTPN1 PPP1R9A MAP7D3 TFIP11 RFC3 CSNK1E PKM DDX18 SEC24A MMGT1 CAND1 INCENP TRAPPC3 SYMPK WASHC5 CAB39 RAB21 COPS5 ARID4B TMEM209 PHAX RCC2 KIF21A SRP72 CDK2 MAD2L1 TMEM14C LDHA IFT172 PRPSAP1 RAB13 MPDU1 COPZ1 BCAP31 NR2C1 CCT5 XAB2 NIPBL MTOR PSMC5 PRPF3 CFAP20 CNN3 GFPT1 AGL ARID1B FKBP11 EFTUD2 TOMM22 SDHB MAP2K4 PHF2 KNOP1 RPA1 TOPBP1 RPS19 NOLC1 H1-3 CANX PITPNA PLS3 CWC27 MFF NCKAP1 CAMLG ALG5 SUB1 POLR3D UNG ACSL1 SAR1A HEATR1 BABAM2 RPL34 TROAP USP7 HK1 TRPS1 AP1G1 GNL2 SMC1A TTN ZNF250 SURF4 ACSL3 DNTTIP2 ENSA ZFP1 RPRD2 H2AZ2 SALL2 CCZ1 NONO PCMT1 RPS6 EPB41L5 MICU2 SPTAN1 TCOF1 MTA1 EXOC2 RBP4 RPL5 SLC2A1 MYO1D SMC2 CCDC88A EYA3 MPG RBM5 PFKL NCAPG2 HM13 CPNE1 UFL1 SMS SCAF1 RPL12 SETD2 DYNLL1 CBX3 DCP1A MTX2 MED1 SNW1 RAN MPDZ NOL11 ATP5PB ORC3 EIF3B CDR2 USP34 ATRX NIPSNAP1 EIF3D RBM28 DIMT1 NMD3 FKBP4 MSH3 SNRNP200 HNRNPA2B1 THADA MBOAT7 YWHAQ MMS22L SCAMP3 GART SMC3 CISD1 EXOSC3 DHX9 ARF5 PIAS2 NOL10 RAB5C ACTN4 METTL3 SUGT1 RPS4X CSK AP2A1 PHF8 CHTOP POLR1E POLA1 IQGAP2 EIF3H AP2B1 RBM10 LRPPRC ABCD3 PMPCA NUDC NCOA3 PIK3C3 TSHZ3 GCFC2 TNPO1 SNRPB2 PPP4C HSPH1 PPP2R5C ILF3 HAT1 SART1 LANCL1 FKBP5 RRP12 HUWE1 AARS1 GPRIN1 BAX DIS3 EVPL COPB2 GEMIN5 CFAP91 MT-ATP8 DDX39A RAD18 PPFIA1 ARPC2 CBLL1 STT3B ZNF711 HACL1 PPCS PSME2 SRP54 UTP15 HSD17B12 DEK GTF2I SLC25A4 GTPBP1 MCM5 MARK3 ZBTB33 CACTIN PSAT1 ALYREF APC RALY CDYL RPN1 PLAA TRIM28 CCNT1 LRIF1 LEMD2 SDAD1 ATP1B1 GLO1 TP53 GOT1 SATB2 GET4 SLC25A3 ISOC1 GRHPR RPL15 ZNF451 ATE1 SERPINA3 RPL27 EEFSEC AHCY AP3D1 WDR4 UBR4 DHCR24 ATIC TMEM165 PUF60 EIF3A PYGL HACD2 ELMOD2 PGK1 SMARCE1 PARP1 GLUD1 SF3B6 NIPSNAP2 EIF2S2 SMU1 MGST3 EIF2B2 DDX17 BCS1L HNRNPF NOMO2 VAT1 NARS1 AQR SAFB PLS1 EIF2S3 SNF8 TSFM REV3L TMEM214 RRM1 PLK1 MCU NVL TJP1 SUPT5H MDH1 EIF3K PRMT1 MRPS24 RAB18 RAB11FIP1 HNRNPA0 CCNB1 EIF2AK2 HLA-A AP3B1 CDK12 EIF5B NDUFS2 VAMP7 VARS1 PI4KA CBR1 BUD23 NEDD1 API5 PIGS PKN3 GLS NOC4L TMPO PSMD7 RHOG RFC5 UIMC1 CTNNA1 MAML1 EIF4A3 RPL23 ASPH MRPL19 IPO4 MAP2K3 SACS STT3A DYSF GIGYF2 PRDX6 NFATC1 DARS1 YIF1A CDC42 KIF11 EIF4A2 MTA2 H1-10 XRN2 TSN TMEM33 PHIP POLD1 ARHGAP1 DENND4C FARSA UBA1 DDOST KRI1 ATG2A GHITM CUL4A PRPF38B TOX4 ARFGAP2 MCMBP NIFK XPNPEP1 ATAD3A DRG2 MIA3 RPL17 ANO5 PTCD3 DNM1L HAUS6 SNRPD1 COPG2 DDX21 FARSB RPL14 PDCD5 RRS1 RPL4 FBXO7 LPCAT3 PDLIM1 GOLGA6L4 LRG1 TMEM201 GBE1 PRC1 ANXA5 HDAC2 HIGD2A RNF169 MYO6 MTUS1 NUCKS1 PDCD11 XRCC6 VPS26A HSPA8 TAF6 MYH10 TIMM44 ABCF2 PSME1 CHMP4B WDR46 FAM162A RCL1 NPM1 PREX1 KRR1 ADH5 G3BP1 ORC5 NFXL1 METTL1 IARS1 SLC25A11 NUDT19 DHX37 EIF4E PALLD PSPC1 THOC1 TP53BP2 EMC1 PES1 ALDH18A1 MGST1 ATP6V1C1 RHOA DCUN1D5 RBM39 PPIL2 KIF2A TYMS EIF4A1 CCT4 TUBGCP3 ELAC2 RPL13A SRRM1 ZSWIM8 SLC7A5 RPS26 PSMA4 STMN1 MAGT1 BCLAF1 ARPC4 CDS2 SMC4 MTPAP STX12 RPS16 DDX31 PRPSAP2 RBM33 MAGED2 VIRMA VPS35 ANXA2 ZNF207 SYNCRIP HPRT1 UTP18 RBM22 ASCC3 RTN4 SLU7 COPB1 ARPC3 RPN2 KPRP KHSRP RANBP3 CPNE3 LRSAM1 RFX5 XPO7 PLCG1 RRP1B RAB34 DDX24 GNL3 BAZ1A EXOC4 TM9SF3 PUS7 IPO8 CMTR1 CMSS1 HMGB2 FAM50A WARS1 STAT3 STAG2 CD2BP2 CDK5 CAPN1 EEF1G HSPA9 RPL35A NSMCE3 EMC7 GNPDA1 SPAG7 SF3A2 DDX10 ZFR EIF4H SFPQ MTREX PRKAA1 PTPMT1 SSR1 RAB5B POGLUT2 HSP90AA1 YEATS2 HADHA UCKL1 ZNF638 DNAJC10 ESD UBE3C SAP30BP VDAC3 SRP14 RTF1 PTPRF CDC27 SORD CHAF1A MRPS9 SLC25A21 PDCD6 NUF2 GCLC HIGD1A SPCS2 TPP2 ABCC5 NCOR2 RPF2 UTP20 PGRMC2 CYRIB WDR36 NOC2L NSD1 ACO2 MRPS7 DRG1 DST AMBP RPL3 MORC3 GOT2 WAPL RAB14 CDK4 GTF3C1 RAB5A DDX20 KAT6A MFAP1 NUP153 PRPF6 CNOT1 NACA ALDH7A1 SRPRA ERLIN2 WDR1 ARF6 SNRPC AASS SEC23A U2AF2 RAP1B RACGAP1 MTHFD1L TARS2 PRDX1 AHSA1 NOP2 YIF1B A2M HELLS RANGAP1 YES1 SCO1 HNRNPUL1 ZC3H18 MGA TM9SF2 DHX30 NOM1 RRAGC RPS29 ANP32B DDX55 CWC22 COX4I1 QSER1 DCAKD GOLGA3 EHD4 WBP11 DHX35 TOP1 CNOT9 RPL30 RPL26 NOC3L PSMD6 EBP MARK2 NDUFA9 TMTC3 GBF1 GNL1 SNX5 PYGB MED27 SAFB2 TOP2A EIF4EBP1 CHD1L CTTN ERLIN1 OXA1L RCC1 SNRPD2 NANS ERCC5 SEH1L ABCF1 PAICS YTHDC2 LZTFL1 KDM4B RAB8A PSMC2 CTH ANLN LPCAT1 COA3 HDLBP MCM10 WIPI2 KIFC1 KPNA2 EIF3C ZMYM2 PPP2R1A ARID3B LMAN2 ACTR1A DIDO1 ZC3H14 SF3B1 PRMT5 GANAB EIF3F DHX38 COPS2 TUBGCP2 CSNK2A2 ARRB2 LIG3 MYH14 CBS DHCR7 PRIM2 EPHX1 RPL9 SDHA RARS1 NBN FLII PAK1IP1 ATP1A1 TRAF7 HSPG2 TCF20 SUCLA2 TRIP13 SF1 UBR5 ERO1A SHMT2 CKAP2 FERMT2 DAD1 ARCN1 HSP90B1 ELP3 BZW1 MAST4 RAB7A CAPN2 RAPGEF2 IGF2BP1 EXOC7 SLX4 TASOR DDX56 AFG3L2 VDAC2 MAPK15 SKIC3 PCBP1 NUP107 CASK HNRNPAB TMX1 ATXN10 REEP4 LIG1 MRPS35 ECI2 ACOT9 MOV10 DNAJB1 PRKCD KMT2A ZNF629 VIM BRIP1 HDGFL2 SF3B3 DIAPH1 G6PD SUGP2 SMG1 RBM34 TWF1 ATP5MK MRPL22 CNN2 PHF21A CORO1B EZR MCM2 CYFIP1 RDX TBCB PHGDH SENP6 ATP5F1C CSNK2A1 PPP6R2 FOXK1 CPSF7 SGPL1 FHL1 BOD1L1 KHDRBS1 RPS6KA1 B2M NDUFS3 RPS6KC1 CPD SPTBN1 AP2A2 YIPF6 BLTP3A SCAF4 CRYBG3 PAPOLA UNC45A ZFYVE26 HNRNPA1 NCBP1 EIF2B5 KDSR CRKL PRPF19 RBM42 PSMD8 CHD4 ANKFY1 ZDBF2 RHEB SCAF11 SFN RTCB RPL27A DLG1 DDX3X CAP1 COLGALT1 PUM2 H2BC9 ARF4 TARDBP DHX15 BRCA1 SEC61B ACTR2 BROX MACF1 DPH1 POLR1A CTR9 ESYT1 UBE2M HMGB1 GNA11 ACOT7 OBI1 PNP MSN INTS12 CDK9 EIF3J CARS1 CARM1 PPP2R2A YTHDF3 NUP85 UGGT1 CKMT1A SCAMP1 NT5DC1 TIPRL USP9X YTHDF2 ITIH4 PRPF38A SPEN RPS6KB1 EIF3G CYP51A1 SET SENP3 HNRNPA3 PLOD2 FAM3C ARL8A MYO1B PTDSS1 ALG6 GMPS AURKA WDFY1 CPVL SCO2 SLMAP EBNA1BP2 GAPDH SMARCD2 MRPS30 PSMB2 ITCH VCL MAGOHB PPP1CA RBMX EEF1E1 AGT FLNB TMED7 HNRNPM MAPRE1 PDS5B TMED9 IKBIP IPO9 PTRH2 ABL2 ORC2 TOMM40 STIM1 GMPR2 MDC1 NSUN2 GPATCH1 TAF1 FLYWCH2 ATP5F1A PSMB5 GTF2F1 VPS25 NAMPT HNRNPU PCYOX1 YWHAZ SNRPE SLC4A1AP AAR2 SDE2 MCM3AP MRTO4 EIF4G2 HDAC4 RAC3 EEF1A2 AGTPBP1 HNRNPL TDRKH SEC23IP ATG13 RAB6A PTPN23 DHX16 HSPBP1 KPNA3 MOGS PDS5A TNIK MORC2 PRIM1 NSUN4 SMAD2 COPA VPS52 SMARCA5 ADD1 EEF1A1 SLC27A2 PDCD10 DDX41 DDRGK1 NFRKB FRG1 PGD DPYSL5 GSR RPL35 SGO1 PLOD1 HNRNPLL PDIA4 CNOT3 RICTOR RARS2 NUP210 PAXBP1 H4C1 MCM7 SSR4 ESF1 SRBD1 DDX1 DYNC1LI1 SNX1 TMEM63A STAT1 RPS5 DDX47 NANP MPC2 TAMM41 DMXL1 CAD FASTKD4 PTGDS MYCBP2 SSB BCR PRDX3 PAFAH1B1 EML4 RBM26 AZGP1 LCLAT1 ENO1 YBX1 ZFC3H1 MACROH2A1 MTX1 PPP4R3A TKT DPM1 HP1BP3 LIN54 CCDC22 RPS3A POLA2 ATP5F1B GCN1 CPSF1 ASNS THOC2 FAF2 YKT6 NT5C2 EIF2B1 RNPEP ME1 DARS2 MASTL NUP93 PPAN MDH2 TRIM36 ACAD9 PTBP2 COIL PRPS1 SPTLC2 FLNA PGM3 STXBP3 MSH2 ELOA DVL1 RBBP7 OTUB1 OAT SUMO1 BRI3BP DERL1 RNF213 CCNB2 KIF2C BRAF GATAD2A BCOR HSD17B11 POLD3 RPL7L1 ACOT2 VPS45 LCP1 ARHGEF2 FAM120A YARS2 HSPD1 TCAF1 ISYNA1 ALG10 AKR1B1 CUL2 DVL2 PSMD2 DYNC1H1 POGZ AAAS SEC24C GSTZ1 DNAJC19 COG2 MACROH2A2 NLE1 EMSY FNBP4 OLA1 PSMD11 PSMD12 ICE1 PPAT SLC25A6 TIMM50 SF3A1 GYS1 DNAJC11 FDPS TRAPPC1 FXR1 RPL19 ZRANB2 INTS1 TRAPPC5 SLC1A5 PRP4K MMS19 TBL3 SFXN3 LONP1 PRKACA TST TPI1 SLC16A1 AGO2 SQOR YWHAB RPL10A ZFHX3 PCID2 SLC25A1 DDX52 RAD50 ANAPC5 REEP5 HARS1 CD63 TPD52L2 IFRD2 AHNAK2 PRXL2A FBL TLK2 EMC4 IMMT TM9SF4 KMT2C S100A8 PRPF8 UBLCP1

Column: mmc9.xlsx-SAINT_NT_Analysis_CTF4_vs_GFP-HEK293FT_Control_selection; mmc9.xlsx-SAINT_NT_Analysis_CTF4_vs_NLS-HEK293FT_Control_selection
Genes (247): PARP1 CCNT1 RBM22 SYNCRIP RPA1 TCERG1 U2SURP SUGP2 ALDH3A2 CHERP POLA2 WAPL NOP56 SEC61B DDX52 DKC1 SLC16A1 TP53 NOL11 BRCA1 RPL24 UTP18 EMC3 L3MBTL3 NACA SNRPD3 POLA1 TOP2A GNL2 MRE11 EXOSC10 GTF2I SMCHD1 NVL DRG1 CCAR2 FHL1 WDR36 RPL6 TOPBP1 RIF1 TMCO1 SPCS2 PDS5A CSNK1A1 FANCI ZC3H14 BCLAF1 NUCLEOLIN YEATS2 CNN3 SF3B2 RBP4 APBB1 TRPS1 RPF2 NR3C1 TRIM33 ORC3 SART3 KIF23 AMBP TEX10 NELFA STT3A WDR70 PHF3 SERPINA3 BCCIP TOX4 SLC25A11 WRNIP1 LIG3 IGF2BP1 NCOR1 ERCC5 NUP50 THOC2 STMN1 RECQL MKI67 TCF20 SF3A1 RBMX PCNP INTS12 LBR RPL19 CWF19L1 MGA AGPS STT3B BYSL HNRNPF RPL8 CDKN2AIP PRPF6 CSTF3 RBM25 COA3 SUPT5H MYBBP1A SUPT16H DNAJB1 RBM17 NONO NOP58 SLC25A4 CFDP1 HNRNPA0 PPM1G RFC1 U2AF2 CDC73 INTS1 DVL1 ZC3H18 OBI1 MDC1 BZW1 RER1 NPM1 NUP153 NASP RSL1D1 SAFB EXOSC9 SLC25A1 HNRNPD RBM10 RPS27 ZNF250 ZBTB21 VRK1 MTA1 RRP12 TMED10 RANBP2 SFXN1 KMT2A KDM3B RNASEH2B TXNL1 PRKAA1 SF3B1 HCFC1 TFIP11 POLD3 MTA2 ACIN1 PIAS2 GTF3C4 SRPRA ZMYM4 ZNF638 HACD3 ZC3H11A RPL7L1 SART1 NUP214 RPL28 HDLBP LCLAT1 TPX2 NOP2 GTF3C5 HSD17B12 MACROH2A2 CISD2 CLSPN TCOF1 DDX21 RPL17 NNT GPKOW KNL1 RBM27 PSPC1 PSMD3 NOP14 RPS6 DIDO1 SALL2 LIN54 PES1 NOC2L FUS ORC2 TMEM33 PRMT5 DVL3 AIFM1 RPL7A NOC3L TOP1 NSFL1C VPS26A HAT1 GATAD2B DDX18 PRCC RPRD2 WDHD1 SNW1 RPL13 NAT10 TRIM28 ADNP DDX42 RPN1 THRAP3 AHCTF1 SPDL1 ZNF384 RPL37A MED1 CHD8 NUDC DIS3 FAM50A MSH2 MSH6 ZFP1 ZNF318 FAM162A RPS11 WDR75 EMSY TAF9 CHTOP TECR CBX3 CD2BP2 CHAMP1 LRIF1 SCO1 PWP2 HNRNPR SMARCA5 ILKAP B2M SERPINA1 IK DVL2 SAP30BP ZMPSTE24 GTPBP4
